Gene lists read by software from the paper's tables and supplementary files (Rummagene). Names were converted to human gene symbols, whatever the organism studied; row order is not kept.

Genes (5): FBN1, LMNA, LRP1, NT5E, TGFBR1
Column: v1.xml-Table_2-Gene

Paper: PMC13792777
